Source: Rummagene, which extracts columns of genes from supplementary tables. Genes are given as human symbols even where the study used another organism, and not in the table's order.

Genes (180): ABL1, ABL2, ADAMTS13, ADAMTS16, ADAMTS18, ADAMTS6, AKT1, AKT2, ALK, AMER1, APC, AR, ARID1A, ARID1B, ARID2, ATM, ATRX, AURKA, AXIN1, AXL, BCL2, BCL2L1, BCOR, BIRC2, BRAF, BRCA1, BRCA2, BTK, CANX, CARD11, CCNA2, CDC73, CDK12, CDK6, CDKN2A, CDKN2B, CREBBP, CSF1R, CTNNB1, CYP2D6, DCUN1D1, DDR2, DICER1, DNMT3A, DPYD, E2F3, EGFR, EP300, EPHA3, EPHA5, EPHA7, EPHB1, ERBB2, ERBB4, ERCC3, ERCC4, ETV1, FANCD2, FANCF, FAT1, FBXW7, FGF1, FGF10, FGF14, FGFR4, FLT1, FLT3, FLT4, FOXP1, FUBP1, GATA2, GNA11, GNAS, GRIN2A, HGF, HR, HSP90AA1, HSP90AB1, HSPA4, HSPA5, IDH1, IGF1R, IKZF1, IL7R, INPP4B, IRS1, IRS2, JAK1, JAK3, KAT6A, KDM5A, KDM5C, KDR, KEAP1, KIT, KMT2A, KMT2C, KMT2D, KRAS, LRP1B, MAP2K1, MDM4, MED12, MET, MRE11, MSH2, MUC16, MUC4, MUC6, MYC, NF1, NOTCH1, NOTCH2, NOTCH4, NSD1, NTRK2, NTRK3, PAK3, PALB2, PARP1, PAX5, PBRM1, PDCD1, PDGFRB, PDIA3, PIK3C2G, PIK3CA, PIK3CG, PIK3R2, PMS1, PMS2, POLE, PRKCB, PRKCG, PRKCI, PRKN, PSME2, PTPRD, PTPRT, RAC1, RAF1, RARA, RB1, RBM10, RECQL4, RET, ROS1, RPTOR, RUNX1T1, SERPINB4, SETD2, SF3B1, SGK1, SH2D1A, SMAD4, SMARCA4, SMARCB1, SOX2, SPEN, SRC, STAT3, STK11, SUFU, SYNE1, TAF1, TAP1, TAP2, TBX3, TEK, TET1, TET2, TGFBR2, TNFAIP3, TP53, TSC2, TSHR, UBE2K, UBR5, USH2A, WT1
Column: oncotarget-09-36344-s002.xlsx-Overall_genomic_alteration-Supplementary_Table_1_Overview_of_genomic_alterations
Caption: nucleotide variants (SNVs), 193 (43.9%) of gene deletions and 92 (20.9%) of gene amplifications (**Supplementary Table 1**)

Genes (193): ABCC2, ADAMTS13, ADAMTS16, ADAMTS18, ADAMTS9, ADAMTSL1, ADGRA2, APC, ARID2, ATM, ATR, AXIN1, AXIN2, B2M, BAP1, BARD1, BCL10, BCL2, BLM, BMPR1A, BRAF, BRCA2, BRIP1, BTK, BUB1B, CCND2, CD274, CD58, CDH1, CDK6, CDKN1A, CDKN1B, CDKN2A, CDKN2B, CHEK2, CREBBP, CRLF2, CSF1R, CUL3, CYLD, CYP2C19, CYP2C8, CYP2D6, DNMT3A, DOT1L, E2F3, EPHA2, EPHA3, EPHA7, ERBB4, ERCC1, ERCC2, ERCC3, ERCC5, ESR2, EZH2, FANCA, FANCC, FANCD2, FANCE, FANCG, FAS, FAT1, FBXW7, FGF6, FGFR1, FGFR2, FGFR3, FGFR4, FLCN, FLT1, FLT3, FLT4, FOXP1, FRG1, GATA2, GNA11, GREM1, GSK3B, HNF1A, HR, HRAS, HSP90AA1, HSPA4, IGF1R, IGF2, INPP4B, INSR, IRF4, IRS2, JAK1, JAK2, KAT6A, KDM5A, KMT2C, KMT2D, LIG1, LIG3, LRP1B, MALT1, MAP2K2, MAP2K4, MAP3K1, MEN1, MET, MTOR, MUC16, MUC4, MUC6, NAT2, NEFH, NF2, NFKB1, NOTCH1, NOTCH3, NOTCH4, NPM1, NSD1, NTRK3, PALB2, PARP1, PBRM1, PDCD1LG2, PDGFRA, PDGFRB, PDIA3, PIK3C2G, PIK3C3, PIK3CG, PIK3R1, PIK3R2, PMS2, POLD1, POLE, PPARG, PPP2R1A, PRDM1, PRKAR1A, PRKCG, PRKCQ, PRKDC, PRKN, PSMB8, PSMB9, PTCH1, PTEN, PTPRD, PTPRT, RAD50, RAD51, RAD51D, RAD52, RAD54L, RARA, RB1, RET, RNF43, ROS1, RPTOR, RXRA, SDHB, SERPINB3, SERPINB4, SETD2, SMAD2, SMAD4, SMARCA4, SMARCB1, SMO, SPEN, STK11, SUFU, SYK, SYNE1, TAP1, TAP2, TBX3, TEK, TENT5C, TET1, TET2, TGFBR2, TMSB4X, TNFAIP3, TNFSF11, TP53, TPMT, TSC1, TYMS, UBR5, USH2A, VEGFA, WT1
Column: oncotarget-09-36344-s002.xlsx-Overall_genomic_alteration-Unnamed_2
Caption: nucleotide variants (SNVs), 193 (43.9%) of gene deletions and 92 (20.9%) of gene amplifications (**Supplementary Table 1**)

Genes (89): ABCB1, ADGRA2, AKT1, AKT2, AR, AURKB, BCL2L2, BLM, BRAF, BRD4, CCND3, CCNE1, CCNE2, CDK6, CDKN1A, CDYL, CEBPA, CHEK2, CTNNB1, CYP3A4, CYP3A5, DAXX, DCUN1D1, DICER1, E2F3, ECI2, EGFR, ESR2, ETV1, EZH2, FAM217A, FANCE, H1-2, HGF, HIF1A, HSP90AA1, HSP90AB1, IKBKB, IKBKE, IKZF1, IL6, IRF4, KMT2C, KRAS, LYN, MAX, MDM2, MDM4, MET, MYC, MYCL, NBN, NFKBIA, NKX2-1, NOTCH3, NOTCH4, PGF, PIK3CA, PIK3CD, PIK3CG, PIM1, POLB, PRKCI, PRKDC, PRP4K, PSMB8, PSMB9, PSME1, PSME2, PTGS2, RAC1, RAD51B, RPTOR, RUNX1T1, SDHA, SOX2, TAP1, TAP2, TAPBP, TEK, TERT, TNF, TPMT, TSHR, UBR5, USH2A, VEGFA, XRCC2, ZNF217
Column: oncotarget-09-36344-s002.xlsx-Overall_genomic_alteration-Unnamed_4
Caption: nucleotide variants (SNVs), 193 (43.9%) of gene deletions and 92 (20.9%) of gene amplifications (**Supplementary Table 1**)

Paper: PMC6284742
